Paper: PMC5659341
Source: Rummagene, which extracts columns of genes from supplementary tables. Genes are given as human symbols even where the study used another organism, and not in the table's order.

Column: v1.xml--Antibody
Genes (19): CUX1 SLC17A7 HOMER1 MITF SYN1 FOXG1 GBX2 EMX1 OLIG2 VSX2 NKX2-1 MAP2 DCX ISL1 GFAP OTX2 PAX6 TH BCL11B
